Paper: PMC11987786
Source: Rummagene, which extracts columns of genes from supplementary tables. Genes are given as human symbols even where the study used another organism, and not in the table's order.

Column: ANAE-80-572-s002.docx-0-
Genes (19): RPS23, RPS28, RPS19, RPS5, RPS27, RPS18, FAU, RPS16, RPS24, RPS25, PSMD1, RPS13, RPS29, RPS17, RPS20, RPS21, HTR1E, RPS15, RPS26
